Paper: PMC9823259
Gene lists read by software from the paper's tables and supplementary files (Rummagene). Names were converted to human gene symbols, whatever the organism studied; row order is not kept.

Column: 43088_2022_Article_330.nxml--miRNAs
Caption: investigate the C. longa plant miRNAs target gene for humans, and a total of **2**  The target prediction and accessibility of C. longa miRNAs using the psRNATarget in silico toolmiRNA167miRNA1525PCGF5RHDYIPF6SETD7DCCATRNSLC25A42CLEC2DSRXN1ALPK1ZFP36L1HDXGAB1PNPOmiRNA1568miRNA 129NAPBDLG2miRNA 756ETV5GREM2
Genes (18): ALPK1, ATRN, CLEC2D, DCC, DLG2, ETV5, GAB1, GREM2, HDX, NAPB, PCGF5, PNPO, RHD, SETD7, SLC25A42, SRXN1, YIPF6, ZFP36L1
